Paper: PMC6873413
Source: Rummagene, which extracts columns of genes from supplementary tables. Genes are given as human symbols even where the study used another organism, and not in the table's order.

Column: 13223_2019_382_MOESM4_ESM.docx-0-Gene_Protein
Caption: natural killer (NK) cells. Differentiation of cytotoxic T-lymphocytes (CTLs) requires TBX21, RUNX3, EOMES, and STAT**4**  Additional file 4. List of official HUGO gene/protein names. Table of gene/protein abbreviations with their corresponding official Human Gene Organization (HUGO) names
Genes (36): HBA2, PRF1, GATA3, FOS, HBB, MME, KLRD1, TBX21, IL32, TNFRSF10C, EGR1, BCL2L1, KIR2DS1, STAT4, NCR1, KIR3DS1, CCL3L1, EOMES, HBA1, GZMM, KLRC1, CCR3, KLRK1, IL4, KLRG1, CXCR2, TNFRSF4, EGR2, IFNL1, SERPINB2, CXCL2, RUNX3, HBD, CXCL3, IL13, GZMB

Column: 13223_2019_382_MOESM2_ESM.docx-0-Gene
Caption: In addition to being uniquely detected in PBMC samples, EGR**2**  Additional file 2. Differentially expressed genes between allergic asthmatics and healthy controls in PBMC and whole blood samples. Comparison of gene expression between asthmatics and healthy controls using linear modeling (FDR cutoff set at 0.25)
Genes (48): RUNX3, ABCB1, CARD11, IL12RB1, ITGAL, KIR3DS1, EOMES, CD9, IL12RB2, SLAMF7, LRP1, KIR2DS1, KLRK1, GZMM, NFATC3, GZMB, EGR2, PDGFC, KLRC2, CD247, LAG3, TXK, NFATC2, PRF1, SPN, CCR5, KLRG1, CD7, NCR1, TARP, FEZ1, IFIT1, CD38, KLRD1, CTSW, NCAM1, TBX21, TNFSF4, KLRC1, STAT4, CXCR6, CSF1, CCL4, ADA, FCGR1A, IL2RB, FCER2, ZAP70

Column: 13223_2019_Article_382.nxml--PBMC
Caption: Immune Profiling Panel (730 genes in total) revealed 704 differentially expressed genes (FDR < 0.**2**)  Top 6 upregulated differentially expressed genes between PBMC and whole blood ordered by log2 fold change (log2FC)GeneCXCR2TNFRSF10CMMEBCL2L1CXCR1CCR3
Genes (6): IFNL1, CCL3L1, FOS, EGR2, IL32, EGR1

Column: 13223_2019_Article_382.nxml--Unnamed_3
Genes (6): CXCR1, CCR3, BCL2L1, MME, CXCR2, TNFRSF10C

Column: 13223_2019_382_MOESM3_ESM.docx-0-Unnamed_0
Caption: The NanoString nCounter Vantage **3**  Additional file 3. Spearman correlation of RNA expression values measured in whole blood and PBMC with measured protein expression in PBMCs. Correlation analysis of RNA expression values measured in whole blood and PBMC samples with protein expression values in PBMCs. Bold indicates significant correlation (p < 0.05)
Genes (30): TNFRSF18, CD8A, TNFRSF4, NCR1, CD33, CD68, PTPRC, CD3E, CD274, HLA-DRA, CD19, NT5E, CD27, IL7R, NCAM1, CD163, CD40, PDCD1LG2, CD14, CTLA4, CD4, BTLA, TNFRSF9, CD9, ICOS, CD40LG, KIR3DL1, PDCD1, CD28, IL2RA
